Paper: PMC7654964
Gene lists read by software from the paper's tables and supplementary files (Rummagene). Names were converted to human gene symbols, whatever the organism studied; row order is not kept.

Column: v1.xml-Table_1-Gene
Genes (10): CCN2 EGR1 FN1 GAPDH HAS1 LOX MCAM MMP1 MMP2 MT-CO2
